Gene lists read by software from the paper's tables and supplementary files (Rummagene). Names were converted to human gene symbols, whatever the organism studied; row order is not kept.

Genes (535): UTRN, IRF1, CFLAR, PLOD2, ACTN4, ERO1A, NASP, PGAM1, KRT10, PTP4A1, CHGA, NBL1, PRR13, CMTM6, EDIL3, GCC2, CALR, POMP, HSPA5, PSMB9, APBB1, JUN, SERPINA1, CHPF, BEX1, SPPL2A, CIRSR, DDX60, GNG2, MTUS1, PLIN2, MYO1B, RBCK1, PKIB, ARX, CHGB, ANXA4, KCTD12, PTMA, NAP1L1, ATP6V0E2, LY6E, TTC3, H3-3B, APP, CCDC107, GLRX, APOL6, EI24, QPCT, ARHGEF10L, IFIT3, ANKRD12, LAP3, RGS9, HNRNPA3, TMEM50A, PPP2R2B, ETV6, ACTG1, NNMT, HNRNPM, ALCAM, CNN3, LCN2, TMED3, ERRFI1, SHISA5, PLXNB2, PLCE1, PLPP5, FTL, CASP4, CFB, CFC1, PAPSS2, ZBTB20, MAN1A1, SAT1, HGD, CXCL8, CDC42, CADPS, GRN, TAPBP, CKLF, TAP1, TAGLN2, MAST4, CIMAP1B, SMS, VAMP5, STAT1, ATF3, PRDX2, CD74, MEIS2, SQOR, BNIP3, NT5DC2, ATP6V0E1, BBLN, HLA-B, NAA20, GC, TPI1, CNTN1, GPX4, NFKBIZ, COX7A1, BTN3A2, TP53I13, HLA-C, IGFBP2, EIF4G2, DENND2B, SDCBP, STAT3, VAMP8, CD40, PEG10, TESC, PSMA3, SOAT1, RNF213, MIF, SCG2, RPS27A, TRIM69, NFKBIA, PPP2R5B, TMEM236, JAK1, HIGD1A, TNFRSF14, PHC2, ID2, UNC119, WARS1, DYNLT1, RBMX, DTX3L, EPSTI1, MCL1, MT1F, VMP1, SOX4, IFI35, TMEM163, GAPDH, ARRDC3, GBP2, KMT2A, KLF6, PRDX1, PNRC1, IZUMO4, KCNK16, RCN1, DIRAS3, PPA1, DNAJC12, YIPF2, TAPBPL, FXYD6, G6PC2, EIF5A, TXNIP, MZT2A, CDH1, ARLN, ENPP1, SP100, ZFP36, PSMB8, PSME1, CUL4A, NAMPT, EIF2AK2, TMEM132A, LOXL4, NFE2L2, RBM8A, TAP2, CYSTM1, ARPC5, TMOD1, EEF1B2, ATP5ME, DYNC1H1, IER2, CD47, CXCL1, TOR1AIP2, PDLIM2, CAST, CFAP65, VMA21, BNIP3L, PSME2, CLIC1, PDLIM1, PDIA3, IRF9, MRPL14, PCSK2, RHOC, PSMB4, SLC40A1, S100A11, ID4, SURF4, NCOA7, PRRG4, KLF10, DSP, METRN, PSMB10, TMSB4X, KCNMA1, TGM2, SPC25, MZT2B, RPL36AL, CTSB, MT1E, HNRNPA1, PCP4, GBP4, PSMA4, UBXN4, TAMALIN, QSOX1, PARP9, RABAC1, EGR1, LPGAT1, EDN3, CXCL2, CPE, CRH, MX1, PRRC2C, ATP6V0B, ZC3H12A, ID1, IL6ST, GSDMD, PTP4A2, RAP1B, SLTM, ARAP1, CCNG1, CCNL1, ACTN1, RABGAP1L, NUDT4, FEZ1, CTSS, FAM107B, HDGF, IER3, PALLD, SMOC1, NDUFB4, RRAS, OPTN, PLK2, DUSP1, HLA-E, BAZ2B, CAPZB, FEV, DST, IL32, SLC7A8, SNX6, ITGA1, SCGB2A1, TMEM258, PMAIP1, DEPP1, MGST3, BEX5, SYNPO, PLSCR1, NEURL3, HIF1A, TNIP1, FRRS1L, NUPR2, MT2A, DNAJA1, MDK, H2AC6, RAC1, GLIPR2, C1orf122, PPP1R1A, LBH, JUND, SFPQ, NFKB2, DDIT4, SET, CNIH2, BMERB1, ELF3, ACP2, CHCHD7, TNS3, SP110, IFI6, PARVB, WTAP, COXFA4L3, SPINK1, B3GAT3, CP, BAG1, TMEM45B, LYN, GAMT, VIM, SCG3, TWF1, CD2AP, GNG5, SPATS2L, TYMP, DNPEP, MVP, MYL6B, ANKRD36C, RAB11FIP1, MAGED1, TNFRSF1A, RUFY3, DARS1, ARL3, CARHSP1, HSP90AA1, CRYBA2, CHMP4B, DHX36, PAPPA2, DENND4A, CACNA1A, LIMCH1, YWHAB, GYG1, KLHL41, PFKP, UBE2D3, CPNE3, PSMA1, HLA-F, FAP, B2M, CALY, EGR3, CXCL6, UBE2L6, ISG20, BTG1, PCM1, PSMB2, PTS, DDX5, HNRNPU, SNPH, NUB1, PCMTD1, DHRS2, REEP2, LPIN1, COX20, NMI, QDPR, RHBDF2, PTPRN, IFITM3, ADAMTSL2, ABCC8, ELL2, CEBPD, ODC1, BAZ1A, LGALS3BP, PEMT, CYB561D2, PGK1, ALDH1A1, ARHGAP5, BATF2, CFL2, PRSS3, S100A6, ISG15, MYL12B, GCNT3, TMSB10, PABPC1, ENPP2, STT3B, LRP10, ETV7, SYT5, PERP, MAPRE1, TRIM56, RPL7A, HSPB1, UQCC5, S100A10, FFAR2, ANP32A, RND1, PHF3, TUBA1B, FGFR1, RNF181, JUNB, YWHAH, C5orf15, TMEM176A, RBM47, SOCS1, PTPN2, SPTSSB, PIM3, MAFB, PTBP3, BSPRY, RPL3, IL18BP, LAPTM4B, PMVK, CDC42SE2, WNT4, HLA-A, WWC1, TSC22D1, UBE2Z, EHD1, BBX, TXN, TRAFD1, TM4SF4, BIRC3, CERK, IFIH1, C2CD4A, C2CD4B, PDK4, EIF2S2, SHISAL2B, RNF19B, PLAAT4, PXK, CKB, HSD17B14, SOCS2, CDCP1, LSR, APOL1, RPS19, GBP1, MYCBP2, EFHD2, SOD2, ZFP36L1, GCG, PHF11, NDUFV2, CUTA, FTH1, FLRT3, ICAM1, YIF1A, CNPY2, DPM3, PEA15, P4HB, MT1X, TIMP1, ATP1B1, FNBP1L, ENO1, ARHGDIA, PFN1, C12orf75, HMGB3, MARCKS, BEX3, INHBA, ACTB, SLC3A2, NUCLEOLIN, G3BP1, IGFBP7, HSBP1, PSENEN, HINT1, ACTR3, PARP14, ADAR, TUBA4A, GSTO1, CD82, CXCL3, GDE1, SPCS1, CYBA, NPNT, SAMD9, TOP1, ARFGEF3, MYH9, TUBA1A, UBC, TNFSF10, SLC30A8, GADD45G, APOL2, EFR3A, A1BG, EHF, VPS13C, STAP2, NME1, ERLEC1, SERPINB1, NAA38, P4HTM
Column: Table_2.xlsx-Alpha_IL1b_IFNg-Gene

Genes (302): CALY, TAGLN2, C2CD4A, TAP2, RPL26, CNP, PAPPA2, HSPB1, DDX60L, PHF11, ZNFX1, TPT1, DDX5, TRIM69, USP18, SAMHD1, RSAD2, PSMA3, EIF2AK2, DEPP1, NAPA, SSR1, EPSTI1, HNRNPA1, RPL13, DTX3L, RPS11, MT-CO3, AKIRIN1, RPL3, RPL23, CNTN1, HERC5, PRDX5, DSTN, TUBA1B, LGALS3BP, PPIB, BAG1, CRYBA2, CERK, TPPP3, SERTAD1, RPS14, IFIH1, MT2A, SLC30A8, RPL35A, NDUFAF8, S100A11, NUB1, LIPA, TM4SF1, RPL5, HLA-C, CHMP5, RPS7, RPS24, PARP12, DYNLT1, UBE2L6, IRF9, RPS29, CD63, RPL10, SLC25A6, WNT4, IFIT1, HLA-F, KRT10, GAD2, APOL2, PAPSS2, CHGB, IRF1, UNC93B1, JUNB, ETV7, RPL14, OAS3, MT-ND2, IFI44, C2CD4B, TOMM7, IFIT5, OASL, TUBB4B, IL18BP, PSME1, RPL10A, SAT1, RIGI, C1orf122, RASD1, PSMB8, ADGRG1, UQCR11, RPL7, RPL9, FAP, ARPC1B, IRF7, TNFSF10, NMI, PLAAT4, RPLP2, UBC, SHISA5, RPS8, H1-0, RPS15A, CD47, RPL17, ID1, TAPBP, ATP1B1, PARP10, TENT5A, HINT1, MT-ND4L, RPL12, SCGN, RPL32, RPL34, STAT1, SHFL, C12orf75, B2M, COMMD6, RPL4, RPS16, SERPINB1, COX7A2L, EI24, CFAP65, EEF1A1, RPS25, MUC13, RPSA, PLSCR1, MDK, TMSB4X, KPNB1, MX2, DNAJA1, TRIM56, EIF3L, IDS, SCARB2, ATP5MJ, MAP1LC3A, HLA-A, TPI1, RPS20, RPLP1, A1BG, RPS6, RPS13, RPS17, EIF4B, BNIP3, GPX4, RPL22, TMEM238, FXYD2, PLP2, GUK1, MT-CO1, BNIP3L, PDLIM2, MT-CYB, HLA-E, SPATS2L, RPS10, CCNI, EEF2, IFI6, PDIA6, MT-ND5, TMSB10, RPL23A, CMPK2, TSC22D1, GPX3, RPL21, MICOS10, PARP9, VGF, SP100, HSH2D, RPL36A, TAP1, MRPL23, VIM, H1-10, SNX6, RPS27A, OGFR, EPCAM, IFI35, RPS23, RPL39, RPS18, MIF, RGS4, CP, FOS, RPS4X, RPL6, SSTR2, TRIM25, CD81, IFITM3, DDX60, CALR, RPL8, RPL13A, LY6E, YBX1, HLA-B, RPL27A, SAMD9, GC, ARL6IP4, MT-ND3, COXFA4L3, SP110, RPS5, TMA7, ARFGEF3, FTL, CSNK1A1, RACK1, ISG20, ATP5MG, HSD17B14, RPS2, N4BP1, PSMB9, STAT3, RPLP0, IER3, OST4, MX1, TTC3, APOL6, RPS3, PPM1K, OAS1, MYL6B, DDX24, PCP4, RPL31, RPL37A, RBCK1, MT-ATP6, TM4SF4, NNMT, IMMP1L, LAP3, RPS27, EEF1B2, CIRBP, OAZ1, GSDMD, PSME2, IFIT2, MT-ND4, RPL18A, RPL11, RPL27, HERC6, UQCRB, H3-3B, RPL15, RPL41, ADAR, FABP5, KCNMA1, PNPT1, STAT2, STMN2, COXFA4, ISG15, IFIT3, RPL19, TRIM14, CALM2, HELZ2, RPS9, RPS3A, UQCRQ, RPL38, RTP4, H2AC6, RNF213, PARP14, NT5DC2, RPL7A, NT5C3A, CD68, AGPAT2
Column: Table_2.xlsx-Alpha_IFNa-Gene

Genes (394): RBBP8, NEFM, GSTO1, SCGN, MT1F, PLOD2, SLC30A8, PPA1, UBB, GBP5, NDUFV2, MANF, LMCD1, HADH, RPL29, MYL12B, ETV7, ACTG1, TRIM69, HCFC1R1, MAFA, NDUFA9, CDC42SE2, SAMD9, TXN, ADM, PTGS2, RPL37A, PDIA6, PRR13, RPL38, FTH1, MRLN, C2CD4B, DNAJC22, UBE2L6, GPX4, PSME1, RPL32, HLA-A, GPX2, C5orf15, TOP1, ATP5MG, SERPINB1, PEBP1, ANGPTL4, RPLP1, DDIT4, IFIT1, SLC43A2, CP, CALR, MT-ND4L, CLU, SURF4, IGFBP5, GADD45B, SEC11C, GBP1, PSENEN, RPL4, CHGA, EIF5A, CXCL8, SPP1, SCG3, XRN1, METRN, RPP25, SOCS1, NR0B1, WARS1, C2CD4A, IL18BP, PERP, SURF2, TAP1, TCEAL2, MAFB, NACA, RPL23, PSMB9, SYT13, RPL21, SP100, CFC1, NFKBIA, PRG4, TAPBPL, HINT1, CALD1, IGFBP4, IFIT3, TYMP, BST2, NPTX2, NICOL1, NNMT, TMEM163, PLAGL1, RPL6, NPY, RPL23A, PSMB2, CD47, GBP4, POMP, TSPAN1, ERO1A, CXCL9, RPS15A, RGS16, RPL7A, NAMPT, RPL27A, LAMP1, TAGLN2, ELMO1, PRSS23, EEF1B2, HSP90B1, HILPDA, MVP, RPL3, SCD5, DTX3L, HSPB1, TTR, GAPDH, RARRES1, SEPHS2, ARID5B, APOL1, IAPP, TUBA1A, MT1E, TAPBP, CAMK2N1, SPPL2A, QSOX1, RSAD2, CXCL10, RCN1, HERPUD1, PRXL2A, NKX6-1, S100A6, PDIA3, OGFR, CD99, RPS6, S100A11, SF3B5, SOCS2, GAMT, CD68, IGFBP7, EPAS1, RACK1, MT1M, ABCC8, EPHX1, PLSCR1, RPL26, CARHSP1, NUCLEOLIN, ZKSCAN1, RPS3A, ARLN, RPSA, LY6E, ICAM1, ITM2B, JUNB, SOD2, RPLP0, PSMB8, HLA-C, SSTR2, GAD2, RPS14, GBP3, COXFA4L3, ATF3, IRF1, RPL5, IFITM3, KIF5C, PDIA4, HM13, ARRDC3, LIPH, WDR25, CXCL2, RPS23, RPS4Y1, UQCRB, SORL1, RPS8, PHF11, GADD45A, RBP4, C12orf75, AKIP1, PCSK2, HEPACAM2, CEBPB, CLIC1, MT1X, ISG15, SHISAL2B, BTG1, ENTPD3, CERK, RBP1, TNIP1, UQCC5, TTC3, CTSS, TSC22D1, BEX3, RPL10A, RPL13, SLC25A3, IGFBP3, DNAJB9, CD40, OPTN, PSMA3, ARPC5, DNAJC12, RPS18, RPL9, RPL30, CD274, OCIAD2, OTULINL, ETHE1, IL17RB, IFI6, PDK4, B2M, FAM177A1, PFN2, TNFRSF14, SOX4, IER3, TIMP1, HLA-F, HSPA5, GSDMD, GBP2, DHRS2, PSMB10, HOPX, APOL6, GADD45G, DNAJA1, ATP5ME, ELF3, APOL2, COPS9, RPS16, LGALS3BP, POMC, IFIT2, MX1, DDR1, GNG5, TNFRSF12A, RASD1, ERP44, TESC, CMPK2, MT2A, IL32, CIMAP1B, STAT1, ARL4C, UCN3, VAMP5, KCNK16, EPSTI1, CHMP5, VPS13C, RPS7, TGM2, STMN2, CIB1, MT1G, PARP14, TMEM140, RPL22, G6PC2, RPS21, DDX60, SAT1, CITED2, ERO1B, CASP4, ASAP1, LCN2, TAP2, CNP, IDO1, SLC39A14, RNF213, PRPH, TMSB10, GLUL, APOL4, PSMA4, LAP3, RPL11, EDN3, CMTM8, MDH2, RPL27, SELENOM, ID4, AKR7A2, TUBA1B, SDCBP, ID2, MYL6B, GABARAPL1, VMP1, PNRC1, VGF, DNAJC15, RPS4X, DYNLT1, SCG2, H3-3B, HLA-B, HLA-E, ZC3H3, WTAP, CEBPD, PARP9, RPS24, RPL12, VAMP8, IFIH1, RNF19B, BAALC, ATP1B1, BIRC3, SLC25A6, GLRX, CD74, BTN3A2, H1-10, P4HB, ODC1, RPS28, NUB1, SP110, OAS1, PTMA, PARVB, CA8, SCARB2, TMOD1, TRAFD1, PSME2, LMO1, PPP1R1A, GJD2, CASR, ECEL1, AQP3, TNFSF10, CHCHD10, RPS3, SLC7A8, DENND2B, GSTK1, PLAAT4, PODXL2, ISG20, QDPR, NAA38, RBCK1, TPI1, IFI35, ADCYAP1, CRYBA2, RTN4, JAK1, DEPP1, PFKFB2, H4C3
Column: Table_3.xlsx-Beta_IL1b_IFNg-Gene

Genes (530): ATP6V0A1, H1-0, CD68, TRIM14, RPS29, RPL7A, UBA52, PEG10, DNAJC1, RSAD2, SHFL, EI24, SELENOS, IFIT5, PSME1, ID3, BST2, NUDT14, EMC7, CNPY2, EEF1A1, HLA-B, SNX6, GPX2, BAG1, TMED7, EEF1D, CD81, PDLIM2, H3-3B, OS9, RAB4A, MT-ND6, APOL6, CD47, PAPSS2, IGFBP5, RPL8, RPLP2, EIF1B, MT-CO1, ID1, UQCRB, HEXB, TMED10, IFI35, PDIA6, MT-CO3, RPS28, ETV7, NDUFA13, KCNE4, FOS, RPS15, YWHAH, PFDN5, BCAM, ISG15, FAU, ANAPC11, RPL27A, TRIM25, PSMB1, RPS27A, NPY, CHMP3, PPM1K, VGF, RPS15A, EIF2AK2, NUCB2, EEF1B2, KRT10, MYL6B, FTH1, RPL38, SCG3, SLC3A2, TMBIM6, CSNK1A1, CLN5, RPS9, RAB11FIP1, GSTP1, SP100, EIF3F, RPS19BP1, SHISA5, SCG2, RNF213, RPS16, SYT4, PDIA3, RPL36A, COX4I1, PSMB2, COX7A1, ANAPC16, RPS12, SGCB, C12orf75, FXYD2, DAD1, IGFBP3, RPS8, CNIH2, PDX1, IER2, H1-10, ADAR, OGFR, RPS7, SRRM2, FBXO7, TPT1, TNFSF10, DEPP1, NSA2, H2AC6, IFIT1, COX7A2L, N4BP1, DLK1, C2CD4B, HSPB1, IRF9, CALR, RPS13, PSME2, IFIT3, PRR13, MRPL23, RPS25, RBX1, COXFA4, EIF3E, TCEAL2, NT5C3A, MT-CYB, AQP3, NUDT3, ARF5, RPL10, DNAJC12, RPS14, SAMD9, EEF1A2, S100A11, GABARAP, NDUFAF8, RPL7, SCD, GUK1, OAZ1, ALDH1A1, HM13, IFI6, RPL19, ARPC1B, HOOK2, RDH11, EPCAM, MYL12B, HSP90AB1, GPSM1, LTAP1, NOP53, RPL32, ATP5MG, SKP1, PHF11, SLC29A4, ANXA5, UBE2L6, DDX60L, SAP18, SNRPB, WNT4, HLA-F, PSMB3, DNAJB1, RPL6, DDOST, PARP10, SEC61G, RPL39, SMIM30, SYT13, MX2, IDS, MEIS2, EPSTI1, RAB8A, ATP5MJ, NENF, SREBF1, PPA1, PARP12, NOL7, ITM2B, TOP1, PRPH, DYNC1H1, IFIT2, DNAJA1, MYL12A, C1GALT1C1, DCXR, HSD17B14, RPL26, COPB2, OAS3, OAZ2, PARP14, RPS19, VPS51, TOMM7, G3BP2, RPL30, RPL35, PTP4A3, TUBA1B, RACK1, RIGI, RPL31, PLCXD2, ISG20, SPCS2, DDX24, H3-3A, UQCRQ, ARMCX1, RPL23A, TIMP2, CLDN7, OST4, POR, PPP1R1A, MT-ND2, RPL18, ARPC5, MRPL17, ELAPOR1, RPLP0, TAPBP, C12orf57, YBX1, LAMP3, RPL37, PEMT, PSMB9, RPL17, RPS24, TTC3, UQCRH, RPS18, NHP2, AHCYL1, RTP4, CD63, SELENOH, CHGA, NUDC, GNAI2, NAP1L1, REEP5, EPHX1, CD164, KRT18, CERK, CLU, TENT5A, TMSB10, MYDGF, PJA2, RPL21, HLA-E, SHISAL2B, SCARB2, RPL3, SCAMP2, FBL, EIF4B, ELMO1, BTG3, HELZ2, CPE, MIA3, USP18, TRIM69, HERC5, IAPP, RPL4, H4C3, STMN2, RPL35A, PNPT1, RABGAP1L, NDUFB3, RPL11, CCNI, HNRNPU, ARL6IP4, COX7A2, A1BG, RPL9, MIF, RPS3A, RPL27, SSB, BEX4, RPS11, NR3C1, ATP5IF1, ATP5PO, TMED6, MANF, RAB3B, LAPTM4A, ARF1, MMP24OS, IER3, PSMA3, HSP90B1, CIRBP, RPL18A, UBB, RBP1, NAPA, SAT1, ID4, TPPP3, PUF60, LAP3, JUNB, CHMP5, RPL12, APOL2, RPL13A, HIGD2A, STMP1, BTF3, RPS6, PFN2, B2M, VMP1, EEF2, CMPK2, MAFA, RPL22, TAP2, TMEM140, G6PC2, SURF4, HSH2D, CLDN3, CHGB, BBLN, SNX2, IFIH1, RPS10, TPI1, PPIB, FUCA2, TMED9, TMSB4X, GNAS, SPINT2, PDK4, JUND, MSMO1, GPX3, NPTN, P4HB, RPL34, OASL, SLC25A4, SPATS2L, RPS27, NUCLEOLIN, CD46, NACA, PSMB8, MX1, SYNPO, DDX60, GSDMD, MZT2B, RPS5, CALD1, HPCA, HSP90AA1, BRI3, VOPP1, MT2A, ARRDC3, RPS3, LRPAP1, DDRGK1, KDELR2, EIF5A, SURF1, OPTN, COX14, FUCA1, AGTRAP, SSR4, MICOS10, COX20, HSPA1A, HLA-A, NDUFA11, IFI44, RPL10A, SLC25A6, NDUFA7, RPL37A, LGALS3BP, PABPC1, XRN1, DDIT3, RPL13, OAS1, SERPINB1, RPL23, PPP2R2A, ERP44, COMMD6, SPCS3, HNRNPA1, MT1X, GPX4, RABAC1, CTSL, PODXL2, FTL, KRTCAP2, RBM3, HERPUD1, DDX5, UQCR11, C1QL1, TTR, ZNFX1, DTX3L, NDUFB1, SLC30A8, IRF1, SP110, CADM1, MXRA7, TAP1, BTG2, UBC, DERL1, RPL24, SIL1, NUB1, AKT1, EIF3L, AKIRIN1, IFITM3, MARCKS, MESD, PARP9, RPS4X, EIF3H, HNRNPA2B1, CCPG1, SRSF5, LAMP2, PPP1CB, UNC93B1, RBCK1, HSPA5, HERC6, STAT2, PLSCR1, APLP2, LY6E, HINT1, RPL41, PCSK1, RPL15, MAP1LC3A, SMARCA5, S100A6, COX7C, RPS17, SCG5, RPL5, ARPC1A, ATAD1, CNP, IRF7, PDIA4, DSTN, BNIP3, SNRPN, IFI27, STAT1, PRUNE2, TMEM50A, RPL29, COX8A, RPL14, MT-ND4, TRIM56, LGMN, EIF3K, RPSA, COA3, RPS21, HLA-C, RPS23, HOPX, DYNLT1, ANXA2, RPS20, EGR1, H1-2, PLAAT4, FKBP11, RPS26, PCBP2, RPS2, RPLP1, SVIP, NMI, HNRNPK
Column: Table_3.xlsx-Beta_IFNa-Gene

Genes (1133): CTSA, TXN2, AMBP, ATP5ME, STXBP6, LURAP1L, GULP1, IFI27L2, UBE2L6, SAA1, TCEA3, RPS27L, NDUFA10, OAF, MTHFD2L, TCIM, PRDX2, ENC1, BATF2, EBPL, NDUFA9, DPP7, IRF2BP2, PNRC1, SERPINB7, USP22, ATP6V1G1, ENSA, ATP5MC1, ARMCX3, LMO7, RND1, FNDC4, IER2, MLXIP, BCL7A, FARP1, NFIB, CMPK1, TNFAIP3, PPDPF, HSPE1, KCNJ16, ATP13A3, ZC3H12A, MACROH2A1, CTSD, ATP5MG, IL1B, PGAM1, PSMB10, RPL12, PML, XRCC5, CD99, PARP9, COX5A, MUC13, PIAS1, NDUFB3, PLPP2, LGALS4, PLSCR1, TATDN1, RPS4X, PARP1, POMP, YWHAH, GOLGB1, MT-ND4L, NIPSNAP2, DST, CPXM1, KRT80, GYPC, CXCL5, BNIP3, PON2, CLN8, EIF4B, SUCLG1, MACF1, PSMB5, H4C3, GDF15, RPS21, PHGDH, CD9, MAP1LC3B, RPL37A, MT1X, MICOS13, GLOD4, MET, H3-3A, MAP3K13, COX7A1, COXFA4L3, VAMP8, NDUFB6, BHLHE41, CANX, ACSM3, SNX10, IL18BP, EGLN3, DBI, GCSH, SECTM1, CD59, LAMP2, HIGD2A, SLC39A14, GTF2I, CITED4, PCCA, OSBPL1A, ARL4C, CD164, ISG20, BEX2, GBP5, MUC20, RPLP1, RPS8, PLEKHB1, ITGAV, HNRNPA1, LSM2, CDH6, RNF130, STAT1, KRT18, PPIA, ZSWIM7, BACE2, SLC3A1, DSTN, RPL38, GNG11, HLA-DQB1, SLC39A10, SNCAIP, PTPN18, SH3YL1, IGFBP3, VTCN1, SQSTM1, CCDC6, IFIH1, ADGRG1, RPL4, MCUB, RBCK1, EPB41L1, CRP, HSPA9, CADM1, DDX21, PMEPA1, LAMB3, NHERF1, TCEAL9, SLC25A6, RPL27A, CDKN1A, MRPS12, CDC42EP1, BTG2, UBB, BOD1L1, WLS, PLPP3, EPCAM, APCDD1, SSB, MYO1B, SERINC1, TUSC3, CD68, ATP8B1, MGAT4B, TNF, ANTXR2, TGM2, CCL2, ZNF292, APMAP, PMVK, NINJ1, MYH9, DCTPP1, SNRPE, HADH, EEA1, PLIN2, SYAP1, RARRES1, RPL24, STMN1, CA4, CACUL1, CTNNAL1, SEL1L3, UQCRB, B2M, SAT1, SERPINB9, HMGB3, LGALS1, SMDT1, S100A16, PDCL3, ALDH1A1, TMEM123, CXCL1, IMPA2, ASAH1, NPC2, SLC25A5, PSMA2, RPL35A, RPL10A, TPD52L1, NDUFB9, CHCHD10, TOMM22, RHOV, NUB1, VNN2, LYSMD2, PDLIM3, SELENOH, LUC7L3, ERO1A, BACH1, MMP24OS, CFLAR, CD82, NBEAL2, ACO2, COX7B, GPRC5B, KNOP1, GALNT2, VNN1, LCA5, ATP5MC2, COX4I1, BPGM, PDCD4, CD24, EIF3E, MAP1LC3A, PPP1R14B, APCS, MSC, SPP1, UQCRH, ACTR2, UBA1, CTSS, TINAGL1, REXO2, BBC3, OAS1, MT-ND6, TSPAN6, COX7A2L, LAPTM4A, MRFAP1, MRPL15, SUB1, RPS14, S100A13, HCFC1R1, GBP1, ITGB5, SUPT16H, ISCU, GBP3, GSTP1, IDO1, GGT6, LTB, APP, SLC25A4, LYPD1, CA12, C1D, CCND1, C8orf33, CTDSPL, GAPDH, MAP3K8, RASAL2, KRT10, TTYH1, DUOX2, PRSS23, SRP9, NDUFAF8, PABPC1, MFF, HMOX2, NPDC1, TMEM14C, MAGI1, SYNE1, CLDN4, SYNE2, IFITM3, NUCKS1, SAMHD1, MGST3, MSRB1, RNF213, KRTCAP3, RELA, RPL26, FSTL3, NFIA, SOCS1, AKR1C2, ITM2C, IFNGR1, PIK3AP1, CCL5, NUDCD2, RPS23, BTN3A2, STXBP3, PSME2, CLTB, COMT, LGMN, SRP14, SQOR, AKAP7, MICOS10, MEAF6, RAB32, PMAIP1, EIF3M, TRNP1, NDUFA2, SAT2, CXCL6, COX8A, TFPI2, NARS1, ARL5B, PLAUR, CERS2, MXRA7, TAP2, ZNF503, IGFBP7, EEIG1, OAS3, PPA1, TNIP2, HS6ST1, HLA-F, TNFSF10, ITGB8, SDC4, CFI, UBL3, DRAM1, METRN, RHOQ, TTC3, ANXA5, CASP10, SNTB2, PLP2, BCAP29, SORBS2, AKR1B1, PSME1, CXCL2, CD55, LARS1, CYS1, TMEM106C, CYB5A, PYURF, TRAPPC4, ANGPTL4, SMARCE1, ADAMTS9, MGST2, CFB, JUNB, C1S, TMEM160, HK1, SLC25A3, DCDC2, PCBP2, IFI27, WTAP, MCL1, SMIM19, TNFRSF14, HEBP1, TYMP, UQCC5, RBMX2, UBE2E3, ALDH2, MALL, RIGI, ADH1C, SLC4A4, DCTN3, TRIM22, HMGB1, AAK1, TNIP1, RNF181, TMEM14A, WARS1, KRT17, TPRKB, GPAA1, LIMS1, MAP2, SP100, UGDH, CD2AP, EDF1, SOX4, CYB5R3, HMGN3, HSPB1, TRIM69, LMNA, PKHD1, MCRIP1, RPL23, AKR1A1, PLS1, FBXO2, TNFAIP2, BAX, C3, AKR1B10, COXFA4, ZBED11, KRT8, MRPS5, DAB2, MYDGF, SOX9, STXBP1, ANXA4, VGLL4, PLAAT4, DDIT3, LAMB1, MZT2B, TCEA1, MEIS2, TMSB4X, HES1, BLOC1S1, THBS1, CXCL3, DEXI, CCL8, ICAM1, DNAJC8, CHCHD2, PFDN2, NDUFC1, HLA-DRB1, NMB, IRF2, ERGIC1, TSTD1, BDH2, CLDN10, EIF5A, ZFP36L2, MT-ND1, FIS1, HDAC2, IFITM1, ECH1, ENO1, SFRP5, PRELID1, RRAS, RPS18, IFIT3, CEBPD, RPL11, SORT1, PKM, MBNL2, RPS27, OAS2, CD320, HLA-B, TENT5A, CAPN2, PHYH, CYCS, HLA-DQA1, LYN, RPL15, GUK1, TRIM31, SRSF9, VAMP2, CITED2, KIAA1217, EID1, CPE, CYP3A5, CUTA, FBXO3, PHF11, SLC16A7, SDHD, FXR1, GK, IQGAP2, APOBEC3G, SERBP1, PGK1, HOMER2, UBTF, ITGB1, TRIB2, H2AZ1, GMNN, DENND2B, GLIS3, RPL7, DUSP23, APOL1, GJB1, SMS, PAFAH1B3, GBP4, BIRC3, TRIP6, CD274, BEX4, GAMT, HEXB, LAMA5, TNFRSF12A, FOS, ASRGL1, ZBTB20, VWA1, HEXA, CEBPZ, PNKD, LYPLA1, BEX3, RPS13, PDZK1IP1, SLC38A1, GOLGA4, OCIAD2, CFDP1, HLA-E, LDHA, KLHL24, NSA2, NR0B2, SERPINA5, CDC42EP5, CXCL11, FAM133B, SMARCC1, PHLDA1, IDH2, PINK1, PDXK, ETS2, HLA-DPB1, PPARGC1A, NDUFB1, KIF12, SRGAP1, FA2H, C1QBP, UQCR11, TMEM183A, SLC25A37, CBX6, SLC16A3, RPL6, EIF4G2, HLA-DRA, HLA-DMB, NPM1, SYT8, TM9SF3, RPL19, SAMD9L, DCBLD2, C1R, NR5A2, NDRG1, OLFM4, SEC62, NDUFV1, BMAL2, TMEM256, RAB9A, ST13, HSD17B2, ETFB, NFKBIA, NICOL1, CDK4, RPS4Y1, APOL3, RPL14, LAMTOR4, CXCL10, PHLDA2, SLC6A14, GLRX, TPI1, RPL7A, CHI3L1, CCN2, MAP9, NNMT, SNRPD2, CFAP36, TMEM132A, DEFB1, TAPBP, CXADR, WDFY2, ATG3, SELENOW, CIITA, SCD5, CDC42SE2, SATB1, TOB1, IFNGR2, RPS3A, COPRS, EIF4EBP2, COX6B1, TIMP2, PRDX1, ABCB1, ATP5PB, XAF1, MTUS1, SP110, CD81, AGT, RELB, RPL22, SVBP, EHD1, SLC40A1, MACC1, TPR, RNF19B, PI3, NEU1, NUPR1, P4HA1, ATP5F1B, MT-ND2, CNFN, HLA-DMA, SLIRP, APOL2, MT-ATP8, OSMR, VCAM1, DAAM1, XRN1, G0S2, ANKLE2, STK38L, ODC1, LAP3, CA9, RACK1, ELOB, RPL13, RPL34, NDUFB2, PEBP1, GPX2, MSI2, GJA4, CTSH, CHD4, PACSIN2, NPNT, ATP5F1C, FGD6, IER5, SUMO1, TPM1, HES4, RPS3, LAMTOR1, A4GALT, PDGFD, UBC, MDH1, PPP1R1B, PRXL2A, MAGED2, TMEM59, RETREG1, PSMB9, RHOBTB3, HSPD1, MORF4L2, IRF1, IFI6, SFPQ, ACAA2, CXCL8, CREB5, NEDD4L, NHP2, EEF1B2, REX1BD, SGPP2, ATOX1, ZMIZ1, GBP2, RPSA, GNG12, CDKN2B, ENY2, TUBA1A, BTG1, RTP4, STRAP, GSDMD, RBM47, DPYSL2, RPL21, TAF9, FLRT2, P4HB, HSPA1A, SPTSSA, SSU72, VEGFA, NFKB2, BICC1, S100A6, ATP5F1D, WEE1, PPP1CB, BSPRY, VIM, ERICH5, RPS7, PAWR, ANXA2, DDX17, NMI, MXD1, PLOD2, RHBDF2, RNF24, YBX1, VPS35, MARCKS, CDCP1, PTP4A2, PSMB2, WWTR1, TGFB2, TMEM147, SELENOP, HNRNPD, ARL2, WIPI1, MX1, EPSTI1, TCEAL4, NDUFB10, CCT2, ARF5, LYZ, TM4SF1, PBX1, HELZ2, PHLDB2, PRDX3, RAB17, GPRC5C, RPL7L1, RTF1, PHIP, SERPINA1, DNAJC4, LITAF, RPL27, TIMM13, IFI35, NECTIN2, HERPUD1, VAMP5, WFDC2, EIF5B, AK4, COL4A2, TMA7, CLDN3, RPL9, LAMP1, CXXC5, TSPAN13, COX7C, COX5B, ARLN, GPX4, RBBP4, SYNGR1, GAS6, IRF7, TSPO, FTH1, RPL39, GNAS, B4GALT1, IFIT2, LGALS9, MUC1, IL32, AP2B1, SAMD12, DNAJA1, CTSO, MT1M, STAT2, NCOA7, PLEKHA1, ITGB6, NDUFB7, COMMD6, MMP7, HDGF, RPS28, HAPLN3, APEX1, PCNP, PARP12, NDUFA1, TPM4, SAA2, LDLR, FNBP1L, CBX1, SVIL, ALDH1A3, EEF2, PABPC4, TMEM140, LONP2, FILIP1L, RAP1GAP, CCNB1IP1, PDIA3, RCAN1, ERRFI1, ACP2, DYNLT1, SPINK1, HSP90AB1, MPZL2, NDUFA5, SPTBN1, TXNRD1, BST2, CCL28, PSMA6, COL18A1, BTF3, SERPINA6, ZKSCAN1, TRAPPC1, TSKU, ACTN4, ONECUT2, FCGRT, ID1, CAV2, UACA, SSBP1, SKP1, HLA-DPA1, CXCL9, HNRNPAB, IFI44L, RPL31, CRIP2, ANXA1, ZNFX1, CYP1A1, PRSS2, PRKDC, CFTR, NDUFA3, HADHB, JAK2, UBD, NAA38, LAMC2, LRG1, UQCRQ, MT1G, TCP1, GTF2H5, RPL3, RARRES2, FTL, H1-0, TRPV6, AP1S1, GCLM, HACD3, S100A11, DNAJB1, LY6E, LACTB, MORF4L1, HNRNPDL, SCP2, SSPN, PIGR, FAM171A1, SEMA6A, FBXO6, SNU13, PSMB8, HLA-G, TERF2IP, CX3CL1, RB1CC1, EVA1C, KYNU, CCN1, TSC22D1, NEURL3, SOD2, CD38, LIMK2, TM7SF3, RPL13A, RTN4, EEF1A1, ISCA1, RNPEP, CP, GGT1, SCTR, KCTD3, IDI1, GADD45B, IFI44, RPL5, TAP1, SRD5A3, AQP1, NENF, SELENOM, HSPH1, SLPI, M6PR, CPEB4, HLA-C, RAMP1, ARPC1B, RPL36A, SFN, TUBB4B, IGF2R, SLC2A6, CYP1B1, ISG15, VPS37B, TXN, TMEM106B, TMEM230, IL15RA, CASP4, LMO4, MT2A, TSPAN3, PERP, ABLIM1, UPF3A, GABARAPL2, RNF114, RBP1, P4HA2, FAM177A1, HSPA1B, ANKRD36C, HSPG2, GSTA1, ATP5MC3, CARHSP1, MAST4, DUT, CD47, CLINT1, ATP5PF, FXYD2, C12orf75, SERPINB1, TMSB10, GALNT1, HLA-A, KRT6B, BAZ1A, ENAH, CAMLG, SLC3A2, EIF3K, SMAD5, OAZ1, SERPING1, FDFT1, PROM1, APOL6, DUOXA2, C1orf198, MT1E, SF3B6, SRSF5, CCT6A, JUND, RPL32, ALDH7A1, VAT1, GOLM1, SNRPC, OPTN, CEBPB, LAGE3, RND3, CSTB, HM13, SUMF2, CIRBP, NACA, TACC1, SLFN5, GSTK1, RIPK2, PARP14, PRDX5, S100A9, ADAM9, MT-ND3, MAPK6, ELF1, DMKN, ATP5F1A, ALDH3A2, GCNT3, LAPTM4B, PSMA4, ATP1B1, DNAJB2, CYBA, FH, ZNF326, FKBP3, MIMS2, RPS20, NCK2, CDC42EP2, CLU, TMEM165, GADD45A, GNL3, TMEM37, F3, TNFAIP8, NFIC, NFKB1, PSMA5, MPLKIP, RNMT, IL1A, SNRPF, TRIP11, GATM, PEPD, CD40, ETV7, RHOB, BCAM, TRAFD1, ATP1A1, ABHD2, LCN2, GRAMD1A, PTAFR, CD74, ABRACL, PDLIM1, APLP2, SH3BGRL, ISYNA1, SPINT1, TMEM92, RALB, RPS24, RPS6, CALM3, SOCS3, S100A14, UGT2A3, UQCRC1
Column: Table_4.xlsx-Duct_IL1b_IFNg-Gene

Genes (800): EHF, SP140L, IER5L, SNRPD3, SPP1, BAX, FCGRT, RPS10, EHD4, LRPAP1, MDK, SMIM30, OGFOD3, RPS17, TMEM181, CXCL11, ASS1, NTN4, TXN, SFRP5, SMCHD1, DNAJA1, RPS2, NSUN5, THRAP3, CAST, ADPRS, SNX6, TMSB10, CD99, SCARB2, HIF1A, SGK1, PHB1, PSMA3, LGALS9, LITAF, TRIM14, STOM, TLR3, KRT10, STAT1, IFIT2, RALB, XAF1, RPS3, DUS1L, ZC3HAV1, MYL12B, GCHFR, LPGAT1, USP15, PLPP2, NFE2L3, OAS3, MT-CO1, ADAMTS9, CD63, CASP1, LARP1, MX1, LPP, AKR1B10, SCP2, SHISA5, XRN1, UQCRB, CHP1, PDIA6, MT-ND4, AGT, CLDN3, ERP44, C1S, C1GALT1C1, S100A6, RNF114, AP2B1, CXCL1, MT-ND2, CTSD, IL32, RALBP1, SOD3, RPS3A, GNG5, COX7A1, RPS27L, STXBP6, ISG15, RAP1GAP, PFKFB3, CD68, LMO2, RPS25, DLG3, NCAM1, CTSL, PABPC1, BTG2, HECTD1, PLSCR1, SEPHS2, TACSTD2, SAMHD1, TCEAL8, GPI, EEF1B2, SLC25A6, RABGAP1L, SMS, HDDC3, LSM7, SLC39A14, DDX18, SCTR, SDF2, TTC3, CALCOCO2, LGMN, UQCRQ, PNPT1, RPL37A, DTX3L, EIF4B, SAMD9L, RPL15, CASP7, TIMM13, CMPK2, TMC5, LY6E, TIMP1, LYSMD2, ID3, TRIM69, HELZ2, PHLDA1, SLC25A39, CST3, RPS23, MIF, NRBP1, MYH9, GDF15, PSME2, ACO1, LGALS3BP, EIF4EBP1, HKDC1, NR2F6, FGFBP1, RPL3, TRAPPC4, PDIA3, PSMB8, HSPA1A, SLC9D1, KRT19, CXCL3, HDLBP, RPL28, ZPR1, ZBTB20, OST4, PITPNB, PDLIM1, HLA-C, VWA1, EPCAM, AKR1C1, PYURF, SQOR, IFIT5, PLAAT3, RPL4, APOL1, ERP29, WARS1, TRIM38, MXRA7, GUSB, LMAN1, NUCLEOLIN, CHD3, NMB, EFNA1, AKR1C3, ITM2B, BST2, CYP1A1, SRP9, NDRG1, HNRNPA0, FLOT1, CCL28, FLRT2, RHOA, RPL36A, EIF1AY, PPP1R14B, EIF5A, UBA7, BTN3A2, GCLM, TBL1XR1, SVIP, COPA, PRKDC, TPT1, C1R, TMEM140, LMCD1, SSR4, TXNIP, STX17, MRPL18, UBC, TFRC, SERPING1, CFTR, COX20, LAPTM4A, CXCL6, PLEKHA4, EPAS1, CSRP1, TIMP2, PHC2, SERPINB6, CHI3L1, EXT1, ANXA3, YWHAQ, COA6, TNFSF10, GPATCH4, H3-3B, CAMTA1, ANKRD36C, SLC3A2, CEBPB, MTUS1, BUD31, CD2AP, IFI27L2, TUBB, MESD, NAMPT, COX8A, PSMD13, PRDX1, ITGAV, LDHA, ACAA1, SQSTM1, SLPI, CTNNBL1, PPIC, SCD, RBIS, KRT7, TNFAIP2, ARMCX3, RASSF4, MT-ATP6, YWHAZ, TRIM5, IFI35, PARP14, PKM, RBX1, HNRNPH3, H2AZ1, RPS8, GNS, HLA-B, SCAMP2, NDUFA12, PMVK, CCDC85B, APOL2, TMEM179B, B2M, FOS, PPM1K, SPTSSA, ZBP1, GBP1, CYP2J2, IFITM3, ADAM9, RPL10, TYMP, GATAD1, MORF4L2, FLYWCH2, NEURL3, AKAP8L, IGFBP3, PSAP, DCDC2, RABAC1, IFITM1, SPINK1, BTN3A1, SERINC2, PTP4A1, CX3CL1, CALR, RPLP0, RPL13A, CLDN7, GSTP1, HSH2D, MRPL52, CXCL2, RNF213, NT5C3A, ACOX1, ECI1, RPL5, PDLIM5, IFI27, FLRT3, TXNRD1, RAB5IF, AHNAK, LSR, PIGR, TMEM132A, FDFT1, TMSB4X, CIMAP1B, OASL, GBP2, APCS, PPP1R1B, EIF6, MUC13, BNIP3, CLINT1, ARSD, PPA1, TGFBR1, GNAI2, PSMB2, KRT18, YWHAH, KLHL24, YBX1, GULP1, ALDH1A3, PLS1, TMEM238, PLAU, PARP10, ISG20, NAPA, DEFB1, CLN5, ARPC1A, YBX3, TM4SF1, SEC11C, USP18, ZCCHC2, SLC25A28, CLDN4, LAP3, PIN4, VAMP5, CDCP1, RPS20, C3, MFSD6, ID2, RPS4X, DDRGK1, CHD9, HES4, SYNPO, PGLS, KRT8, MT1M, SMDT1, DUSP23, SDCBP, S100A11, MOV10, TPI1, IFI6, CIRSR, NSRP1, CRP, CBX5, TUBB4B, MICOS10, KRT23, HSPB1, PIK3AP1, FBXO6, TESC, ARPC1B, EIF2AK2, ZNFX1, IER3, PSMA5, CXCL16, DUSP3, DDT, CRYAB, CXCL8, ASRGL1, JAK1, PPP1CB, IFIH1, RPS7, NBN, TM2D2, GPAA1, UBB, DUOX2, NUB1, IRF2, RSAD2, COX17, NUDC, JUND, CAPN12, FXYD2, IGFBP7, CPD, ZNF664, CD81, HLA-E, CTSS, AIMP1, PKN1, SIL1, UQCR11, RND3, CXCL10, SERPINA1, PTRHD1, OAS2, SLC38A1, MRPL14, CCDC90B, EIF3F, NAP1L1, RTP4, REG1A, NFIC, MAFF, STAT2, SDCBP2, DYNLRB1, TRIM21, DGLUCY, SP110, COX7A2, PRRC2C, PFDN1, SMARCD1, DDOST, TAP2, LRG1, RPL27A, SOD2, QSOX1, B4GALT4, RPL21, RACK1, PHACTR4, MTCH1, PSMB6, GPBP1, COQ9, HSP90AB1, IFI44, CHMP5, HS6ST1, FTL, SEC61G, RPL31, ANAPC16, ENO1, MLKL, NOP56, DNAJB2, PSME1, PSMA4, DLGAP4, RPL14, MRPS18C, TRIM25, MRPL40, CCL2, ARSA, HLA-A, PRELID1, COL18A1, KDELR1, CAMK2N1, MIER1, PLAAT4, MRPL17, PTPRF, CP, LASP1, PPIB, TUBA1C, RPLP2, SNRNP70, FUCA1, LLGL2, RPS14, SAP18, AMBP, RPL6, PRDX4, IRF7, RPL26, MARCKSL1, CPEB4, SLC4A4, DECR1, CNP, PHF11, METRNL, RHOV, RPS16, RPS6, ACAT2, OLFM4, BCL3, TFPI2, PGK1, DDX3X, IL6ST, RAB8A, AQP1, SPINT2, ANAPC11, CEACAM7, H1-0, MFSD12, CPNE1, RPS15A, GMNN, KRT17, GJA1, HNRNPA1, RPL7, DST, RPL23, CBX6, ISYNA1, TAX1BP3, NFKBIZ, NICOL1, APP, TOP2B, CCDC25, CAV2, EEF1A1, CD47, NECTIN2, NDUFA13, PARP12, CEACAM6, PSMC1, WDR1, CDC42EP1, SERPINB1, TNS1, MT2A, GANAB, GBP4, C12orf43, RPL9, RPL23A, CTSZ, HMGN2, ARRDC3, BTC, RAB1A, C8orf33, MRPS21, NHERF1, SLC16A3, SDHB, TMA7, MYD88, PSMD7, HLA-F, CD40, BNIP3L, MCUB, ACO2, TRIM56, TAP1, TAPBPL, ZFP36L1, UNC93B1, HSPA1B, IRF1, ERRFI1, HSBP1, EIF3G, NAA38, SELENOH, MYZAP, ACSL4, MRPL23, PPP1R15A, RIGI, DHX58, TC2N, AKR1A1, ATP5PD, TMEM176A, TMEM256, PML, MUC1, TLE4, RPS29, ZNF766, SERF2, BMP2, LIPH, SRSF2, IRF9, APOL6, PDLIM3, TOR1B, CXXC5, PFN1, ZNF428, GABARAP, GPX4, TMEM134, STC1, SAT2, HEXD, NDUFA1, PSMB3, RBCK1, TRIM22, ADI1, DDX60, ONECUT2, HSD17B2, TMEM141, TMEM50A, IFI16, STMN1, TMED2, LGALS1, DPYSL2, ETS2, IFI44L, IFITM2, CYP3A5, GSDMD, EIF3L, ADH1C, CCNI, CFLAR, SSR1, S100A10, DHRS7, SCAND1, TES, ATP13A3, CYB5R3, DEPP1, CALD1, VAT1, H3-3A, ANXA2, SAMD9, PSMB9, MX2, NUDT14, EEF2, APOBEC3G, RPL27, CSF1, CHMP4B, DSTN, GK, ASF1A, EPSTI1, RPS11, ITGA2, SSB, NCOA7, NDUFAF8, RPL10A, IFIT1, JPT1, PCNP, LAMP3, ZNF292, ID1, OAS1, DYNLT1, DDAH2, TST, MRPS22, USP22, NMI, RHOQ, DAZAP2, HERC5, PRADC1, PARP9, HERC6, BCAM, SPG21, SHFL, GMPR, VTA1, RPL34, PRKAR2A, IFIT3, MGLL, RPL17, UBE2L6, GSTM3, UFD1, IQGAP1, FNDC4, SDHC, TAPBP, ETV7, GNB2, MLEC, RAB11FIP1, RAB7A, CKLF, DNAJB9, LAMTOR5, C17orf67, HEXB, UBALD2, EEIG1, FOXC1, DUSP5, ATP5MG, SLC16A7, CISD2, GRN, SECTM1, ABHD2, OPTN, DYNC1H1, ZRANB2, ADAR, GRINA, H2AC6, LIF, ETFA, FAM3B, OGFR, H1-10, SLC25A5, ERO1A, RAB25, LGALS3, MT-CYB, TMEM25, MT-CO3, SP100, FTH1, TFPI, WFDC2, DDX60L, RASD1, U2SURP, SERPINA5, RPL13, N4BP1, PLIN2, MT1E, MAML2, MRPL27, TSPAN13, NDUFA9, TSPAN8, TNFSF13B, KRR1, CD164, CA12, NPNT, PPP1R16A, TENT5A, SPATS2L
Column: Table_4.xlsx-Duct_IFNa-Gene

Paper: PMC11089191
